Paper: PMC4458176
Source: Rummagene, which extracts columns of genes from supplementary tables. Genes are given as human symbols even where the study used another organism, and not in the table's order.

Column: v1.xml-Table_1-Gene
Genes (13): OPRM1, CYP2B6, COMT, ANKK1, DRD4, CYP2A6, HINT1, DRD2, CHRNB2, ARRB2, SLC6A4, CHRNA4, SLC6A3

Column: v1.xml-Table_2-Gene
Genes (7): CYP2B6, OPRD1, CYP3A4, DRD1, DRD2, ANKK1, OPRM1

Column: v1.xml-Table_3-Gene
Genes (5): ADRA1A, DRD2, OPRK1, MTHFR, ANKK1
